Paper: PMC12289496
Gene lists read by software from the paper's tables and supplementary files (Rummagene). Names were converted to human gene symbols, whatever the organism studied; row order is not kept.

Column: DataSheet1.pdf-1-PRKAG1
Genes (16): TKT PRKAA1 FFAR2 PTGS2 CD40 CAT LBP CD14 TLR4 TNFAIP3 TNF IL6 IL10 IL1B PRKAB1 MYC

Column: DataSheet1.pdf-2-MYD88
Genes (18): SGK1 CYBB RAC2 HMOX1 RAC1 EGLN1 ALOX5 ESR2 NR3C1 NCF1 HIF1A SIRT1 PPARA NFKB1 PARP1 TICAM1 GPX1 NFE2L2

Column: DataSheet1.pdf-3-SIRT2
Genes (17): HSP90B1 CASP3 IDO1 SDHB SOD1 TXNRD1 COX4I1 PDCD4 SDHA DDIT3 TXN2 BCL2 HSP90AA1 HSPA1A BAX BCL2L1 SOD2

Column: DataSheet1.pdf-4-KMO
Genes (17): RPLP0 CPT1B MPO NOS2 RPS9 CPT2 UCHL5 ACACA CYBA FIS1 OPA1 ACTB YWHAZ UXT MFN2 B2M GAPDH

Column: DataSheet1.pdf-5-Unnamed_0
Genes (5): PTGS1 SIRT3 UCP2 SLC27A2 RELA
